Paper: PMC12206886
Source: Rummagene, which extracts columns of genes from supplementary tables. Genes are given as human symbols even where the study used another organism, and not in the table's order.

Column: Table6.xlsx-gene_adjust_Pvalue-Unnamed_1
Genes (12): ACER1, ACER2, CERS4, CERS5, CERS6, PLPP1, PLPP3, SGPL1, SGPP1, SGPP2, SPHK1, SPHK2
